Paper: PMC4798945
Gene lists read by software from the paper's tables and supplementary files (Rummagene). Names were converted to human gene symbols, whatever the organism studied; row order is not kept.

Column: elife-07101-supp1.xlsx-Supplementary_file_1-Unnamed_1
Caption: TP53 wild-type tumor samples compared to TP53 mutant tumor samples (GSE3494) (Figure 1B and **Supplementary file 1**)  Primary screen.Gene symbol, % of number of colonies formed in knockdown cells compared to control cells, and shRNA sequences used are shown for 122 of selected target genes. 4 candidate genes identified in primary screen are shown in red. CDKN1A and TP53 shRNAs were used as positive controls and shown in blue.DOI: http://dx.doi.org/10.7554/eLife.07101.038
Genes (120): HS6ST1 COA4 LTBP1 CCDC71 ATP2B4 CDK5R1 VAPB ROCK1 SLC25A37 TBCC ACTB BNIP2 SIX1 MBNL2 MIEF1 LDHC PES1 DHX9 RPL30 AP4E1 KATNB1 RIOX2 HP1BP3 EMC6 RPN2 RAP1GDS1 GTF2A1 MRPS12 ABL2 DNAJA2 LRCH4 TMED9 SLC22A7 SRF SLAMF7 HTR3A CDKN1A ITGB3 DDX27 CCL1 GM2A SEC61B NRP2 SIPA1L2 RAB3B KISS1 VPS35 ABCC1 SMNDC1 ITGA8 DGCR2 PPP1R2 BRD7 SLC52A2 PTPRJ UBC RPS21 PHACTR2 DGKQ ANXA6 CDC25C TP53 MON1B TGM2 DAP3 RPS27A RPS10 YWHAE UBB RNMT DNPH1 ZNF22 GCNT1 WWP2 PTP4A1 PDAP1 GPR63 EWSR1 FBXL6 ATP5F1E CISD2 NFATC3 BMP8B TFAP2C PRKCSH ESS2 CAPZB XPNPEP1 KPNA6 PGAP6 ZNF584 SLC12A3 TGIF2 COPE MRPL35 PAQR4 CINP RPS6KC1 LMOD3 WSB2 ARPP19 SULT1C2 UBE2L3 SEC61A1 GNG5 HUWE1 MTF2 BAX S100A9 TUBB4B TUT7 ENSA INSIG1 ZNF160 CTCF NXPH4 HPS6 CLDND1 CHUK RHBDF2
